Paper: PMC9575464
Gene lists read by software from the paper's tables and supplementary files (Rummagene). Names were converted to human gene symbols, whatever the organism studied; row order is not kept.

Column: Data_Sheet_1.CSV--Table_S1_60_ferroptosis-related_genes_were_retrieved_from_the_previous_literature
Caption: The original contributions presented in this study are included in the article/**Supplementary material**  Click here for additional data file
Genes (60): HMGCR, NOX1, ATP5MC3, HSPB1, AKR1C1, CHAC1, ACSF2, TP53, HSBP1, RPL8, GCLC, CBS, ACSL4, NFE2L2, ABCC1, SLC1A5, CRYAB, TFRC, NCOA4, FADS2, LPCAT3, NQO1, EMC2, SAT1, SQLE, ZEB1, GCLM, ACACA, GSS, CISD1, PTGS2, ACO1, IREB2, DPP4, AKR1C3, ALOX15, ALOX5, MT1G, AKR1C2, PGD, PHKG2, AIFM2, FTH1, FANCD2, CD44, CARS1, CS, NFS1, PEBP1, GLS2, SLC7A11, GOT1, HMOX1, ACSL3, ALOX12, FDFT1, G6PD, GPX4, STEAP3, KEAP1
